Paper: PMC12555781
Source: Rummagene, which extracts columns of genes from supplementary tables. Genes are given as human symbols even where the study used another organism, and not in the table's order.

Column: mmc2.xlsx-Table_S1-SUPPLEMENTARY_TABLES_FOR_Druggable_Target_ATAD2_Enhances_the_Malignant_Progression_and_Cooperates_with_E2F1_to_Upregulate_PDK1_Expression_in_Glioma
Genes (16): CEP290, CCNA1, ANKRD45, ARMC3, ATAD2, CCDC62, ADAM29, ACTL8, CCDC110, CEP55, CCDC33, ACRBP, AKAP3, ARX, CAGE1, CABYR

Column: mmc2.xlsx-Table_S1-Unnamed_1
Genes (16): DMRT1, COX6B2, ELOVL4, HEMGN, GPAT2, GPATCH2, CSAG1, FAM133A, CTCFL, DKKL1, GOLGA6L2, DCAF12, FBXO39, CT45A3, DDX43, CTNNA2

Column: mmc2.xlsx-Table_S1-Unnamed_2
Genes (16): IGSF11, LYPD6B, HORMAD2, LY6K, IL13RA1, LEMD1, KIF20B, MAGEA12, HSPB9, IGF2BP3, IL13RA2, MAGEC3, KDM5B, KIF2C, HORMAD1, MAEL

Column: mmc2.xlsx-Table_S1-Unnamed_3
Genes (16): PRSS55, ODF2, NLRP4, PBK, OTOA, NUF2, PLAC1, PRSS54, PRSS50, OIP5, CIMAP1A, PIWIL2, NR6A1, MORC1, PRAME, NOL4

Column: mmc2.xlsx-Table_S1-Unnamed_4
Genes (16): RBM46, TAF7L, SPEF2, RSPH1, TDRD1, SPAG17, SPAG9, SPA17, SYCE1, SPAG1, ROPN1, SAGE1, SPAG8, SPAG4, SPAG6, RGS22

Column: mmc2.xlsx-Table_S1-Unnamed_5
Genes (13): ZNF165, TEKT5, TEX15, TDRD6, TEX14, TSSK6, TMEM108, TMEFF1, TPPP2, TTK, TULP2, TSGA10, TMEFF2

Column: mmc2.xlsx-Table_S3-Supplementary_Table_S3_RNA-seq_shows_differentially_expressed_genes_after_ATAD2_knockdown_in_LN229_cells
Genes (788): JAKMIP1, TNNC1, PIEZO2, MAT1A, FADS2, LIMS3, ME3, ARRDC4, FADS6, KLRC4, FCGR3A, GPNMB, FAM131B, CYTIP, BCL2A1, SPRY3, VIPR1, FAAH, FGD5, CD33, TRIM63, CHAC1, ZAP70, DEF6, CORO1A, ITGA11, MAP4K1, GFI1, NRROS, NTN1, TMC8, ALDOC, PRG4, FMNL1, EMX2, PKP1, BMP3, APOE, PTPN7, ZNF354C, NME3, CSN2, MGP, EGR2, SLC35E4, CCDC88C, PTHLH, FAM78A, BEND5, SAMD14, IQSEC1, FMOD, RNASET2, MYO1G, C7, COL3A1, BNIP3, CCNB3, ZNF620, CXCR4, SLC16A3, CAPN3, GZMA, SREBF1, EVI2B, CSMD2, GREM1, CD247, HAVCR2, C1QTNF9, IL7R, LOX, APBB1IP, GAGE12G, HSPB7, LHX6, TTLL11, KRT14, SHISAL1, TENM2, P2RX7, MACROD2, LOXL1, FGF1, ABCC2, GNLY, KLKB1, ACRBP, TNXB, ACAN, SH2D2A, LCN2, NCKAP5, MAP6, DCN, PTPRB, SLC22A17, CXCL12, VGF, RGN, IQCN, DACT3, OGN, ARC, MN1, BCL3, NUP210, DENND2D, USP2, RUNX3, COL9A1, TBX3, GNA15, NRCAM, SLC1A3, CFH, PTPRQ, VEGFC, ARHGAP15, IL2RA, CDC42EP5, CRLF1, DRAXIN, GAGE12E, GPR171, TMEM45A, CYP4V2, DIO2, FASLG, RASGRF1, RENBP, SCD, APLP1, UNKL, NDUFAB1, PNPLA3, DDIT4L, LAMA5, MAFB, TMEM200C, SDC2, GATA2, PIP5KL1, ADCY2, TCEA3, NNMT, SELENOM, IRF8, MAGEC2, SULF1, TRIM16, CFAP96, S100A3, DTX1, ILDR2, COXFA4L2, CKB, CD3E, BATF, TMEM63C, GABRB2, ZMAT1, SLC6A6, CXCL3, GPR183, PSD4, VAT1L, THY1, GRIA1, AR, DYSF, CCR4, MRGPRF, SOX9, ICAM5, POU6F2, RNF175, KYNU, TBXA2R, CHRD, ABCA8, SERPINB5, TSPOAP1, PPP1R26, SSX2B, LRP1B, RASAL1, ASNS, KCNMB4, OLFM2, HBB, EGLN3, TC2N, L3MBTL4, ITGAL, SSX5, PPP4R3C, ZNF177, KCNA3, ENTPD8, GBP5, TNS1, LTA, SPON2, VCAM1, ROS1, CD8A, ZP1, RASAL3, CA7, GTF2A1L, GIMAP5, ARHGDIB, PRSS35, IFI44L, PKNOX2, TSPAN11, IFNG, MEDAG, ANGPTL4, PRF1, DCAF8L2, ANOS1, TMPRSS15, DOCK10, CELSR1, ATP10A, KIR3DL2, PCOLCE2, KLHDC8A, BICDL1, SLAMF7, ABCA9, EFEMP1, SULT1B1, REG4, DOK2, KITLG, AK4, SLC2A1, CALHM5, RSPO3, DAPP1, ADAMTS2, NDST3, IL6, CACNA1A, COL1A2, CACNA2D3, RELN, CCND2, C3, CD69, NXN, HS6ST3, SP140, DEFB124, CCDC69, FXYD3, SSX2, INHA, ISY1-RAB43, LYNX1, HOXA7, FAM43B, KLRK1, TGM2, COL1A1, PCDHGA6, STAT4, CADM2, MYO18B, SIX2, ARHGAP25, ZNF626, PRELP, P2RX5, IL1A, MEGF6, PIK3AP1, SLC44A3, LMTK3, DOCK8, PGK1, ARHGAP9, GPI, MIF, FLNC, ZBED2, OSGIN1, HNF1B, CCDC33, ABI3, RNLS, LDLRAD4, CD248, IL2, HSH2D, CT83, CD3D, IGFBP6, ANKRD1, PITX1, EFS, IL17F, KCNG4, IL10RA, ADAMTS4, KREMEN2, KLHL6, IL21R, SVEP1, CDH4, ST6GALNAC2, HCLS1, CAPN8, GADD45A, RAB3IL1, NGFR, PIK3R5, PAPPA, GAGE12D, NAA11, EEF1A2, PPFIA4, PDE9A, TRAT1, GXYLT2, SEPTIN1, FLRT2, CYP1B1, FBLN1, PLAGL1, SH3GL2, CYP11A1, GDPGP1, NLGN4X, MLLT11, PPP1R1B, IRF4, AMDHD1, CFB, ACTA1, MEGF11, MAMDC4, COX6B2, LDLR, ESM1, DPYSL4, TNFSF15, SEMA4D, MALL, PTPN6, NAP1L3, PLCB2, SV2B, VIT, RPS4Y1, LAG3, RGS5, MS4A1, MPLKIP, HGF, SLC40A1, HLA-DQA1, SMCO3, THNSL2, P2RY10, OOSP3, C14orf132, FNDC1, ABI3BP, ELN, CTLA4, RIMKLB, PLCH2, SPOCK2, INSIG1, GAGE12C, CMTM5, CBS, SCG2, RBM47, SLC8A1, YDJC, PEAR1, LCK, PCK2, ERG, EIF1AY, PLA2R1, LXN, TDO2, GPC1, SIK1, CLCNKB, DLX4, P4HA2, GFPT2, NPY1R, CCR7, TAFA5, CXCL16, PDK1, P2RY8, RHOH, PCSK1, PRR4, AIM2, BCL11B, CD226, ESPN, COMP, NKAIN2, INPP5D, DBI, GBX2, BGN, UBASH3A, MYOCD, FGFR1, ZBTB46, SLA, FUCA2, CCDC80, AKNA, PITPNM3, ISG15, GIMAP7, GRK3, ACP3, SLC7A3, CCDC85B, SIRPB1, SERTAD4, ZNF578, FSTL5, PRR5, RASGRP2, CREB3L1, GIMAP8, PIANP, LIN7A, GCSAML, VLDLR, EHF, IFNAR2-IL10RB, LMO1, NKG7, CDKN2C, TRDN, CA9, EGFL7, ME1, NTRK2, POSTN, DTHD1, EPHB6, HUNK, CEMIP, GFRA2, CALR3, MEST, DMKN, COL14A1, CARD11, PTX3, CCN1, PTPRU, JAKMIP3, SERPINB9, SULF2, SLC14A1, CD53, FRRS1L, BEND7, VAV1, NXPH3, CCL22, GIMAP6, CFAP45, DENND1C, ATP8A1, ENPP2, CD7, KCTD16, EREG, CD48, FAM162A, ABCD2, CD6, KCNMB3, AEBP1, PPAN-P2RY11, ITGA8, IL2RG, ARHGAP44, CA12, TCIM, GPC3, NKD1, SLAMF9, CMKLR1, GZMM, ITM2A, RAB20, KRT7, OTOGL, ADCY4, TGFBI, RIPK4, PCDH11X, CNIH2, SCARF2, CD3G, HIC1, CPVL, ALPK2, MEOX2, C1S, DOCK2, PARP15, RCN3, IL1B, CACNA1C, FAM180A, ANKRD30A, UNC13D, TAS1R1, IRGM, ZC3H12D, PTGES3L-AARSD1, UXS1, NEBL, CPA4, FGFR2, OASL, PLLP, SORL1, FERMT3, CLIC3, NOTCH3, PABPC4L, IL17B, IKZF3, HPSE2, HSPB6, MUC3A, CXCL1, UPK3BL2, PANX2, CTNNA2, GPR158, VSTM4, STC2, PHGDH, GMFG, PENK, EPAS1, CD4, PAK3, SEPTIN3, TRPC6, FGD3, RIMKLA, NUPR1, ARHGAP4, SKAP1, ADAMTSL1, TMEM240, NPDC1, FAM20A, CXCL8, RGS8, ZIC4, NEO1, BDKRB2, IL13RA2, IGFBP2, CHI3L1, CARMIL2, CD2, HK2, P4HA1, TENT5A, GGT5, ABLIM2, PTPRC, HHIPL2, CYP27C1, WAS, CD28, OAS2, HOOK1, RASEF, TBC1D3K, THEMIS, SLC29A4, KRT86, CDH10, SMOC2, PTGS1, VASN, CD52, BEX2, MYB, IL32, CD84, ADORA2A, CRABP2, SPN, TCN1, TPD52L1, SPATA31A1, RGS1, CTAG2, TIGIT, TXNIP, S1PR1, SRGN, C5orf46, CELF2, TBC1D3G, HHIPL1, DDX3Y, CYTL1, KCNA2, ARHGEF4, CEACAM5, ABCB5, SGPP2, GPR78, KCNK10, TESC, SPINT1, ICOS, TAGLN, PDE3B, KRT15, SERPING1, CMKLR2, COL5A2, PDPN, IKZF1, LY75, CSF2, CERS1, PSAT1, GADD45G, DAPK1, ZNHIT2, CEBPD, COL6A3, RASSF5, SCARA3, NRN1, ADAMTS7, MX1, VWA1, FAT3, ANO3, DMBT1, HTRA3, IRX6, SSUH2, CDH3, C3AR1, AVIL, ATAD2, ADH1B, TRAF3IP3, PTGFR, FSTL3, PRKCB, CD5, PRIMA1, PRKCQ, IRAG2, SLAMF1, GALNTL6, MYPN, NGF, TSPYL5, LCP1, CPXM2, ZBTB32, MYH6, CRTAM, CH25H, BIN2, AJM1, FBLN2, PCDHGA3, CD8B, MGAT4A, A2M, ITGBL1, ZNF676, FOXR2, COL5A3, ADAMTS5, STPG4, STC1, MYL9, IGSF9, SNX20, GREB1, NCKAP1L, HILPDA, ATP8B4, MNMIP1, GPR132, SLC4A4, RBM24, ITK, PLBD1, SLFN12L, LCP2, PODN, CNN1, C9orf152, PRPS1L1, SLC12A8, SYTL3, PTGIS, GZMB, SGCD, CCBE1, SAMD15, GABARAPL1, GIMAP4, PPP1R14C, THBS1, IGFBP4, IL12RB2, SYPL2, LRP2, NDRG1, ZMYND10, POTEI, IL2RB, RNASE1, HS3ST3A1, SDC1, MYO1F, SASH3, HAPLN1, KCNH8, DCST2, EPHA5, CLCA2, SIM2, BDKRB1, GALM, SIGLEC15, GDF6, RSAD2, KCNK5, PTGER4, TAMALIN, TINAGL1, LY6E, KRT81, AOX1, IGFBP3, TNF, ARHGAP30, SELENBP1, ATP8A2, RAB11FIP1, MMP3, APOL1, TNFSF8, PLXDC2, UNC5B, CHST15, DMTN, SCUBE3, SOD3, ABCA12, RIPK3, NDUFC2-KCTD14, CHI3L2, CP, AFP, ADAMTS17, LRP5, PPP1R16B

Column: mmc2.xlsx-Table_S3-Unnamed_1
Genes (791): PKP1, DOCK10, LHX6, KCNK10, ME1, SDC2, ARHGAP44, KRT15, FAM131B, RBM24, SIRPB1, GREM1, DMTN, IQCN, NXN, CACNA1C, SAMD14, CKB, RBM47, IL1A, IL1B, LDLRAD4, CCN1, P2RX5, FAAH, TMPRSS15, CRLF1, SEPTIN3, PDPN, IFI44L, PLA2R1, IRX6, IKZF3, CD2, TNFSF15, MEOX2, GAGE12C, COMP, PTPRB, CYP27C1, PLXDC2, INHA, TSPOAP1, TTLL11, FLRT2, LCN2, CXCL1, CCR7, LYNX1, PGK1, TNS1, BATF, MPLKIP, NAA11, CEACAM5, KRT81, CA7, CD5, EIF1AY, NKD1, ZMAT1, VASN, CBS, BICDL1, OLFM2, FAM162A, NXPH3, PTGER4, IL2RA, MYPN, POSTN, DYSF, MIF, TMC8, NTN1, ATP10A, LIN7A, HAPLN1, PTPRQ, SIK1, GIMAP8, LY75, STPG4, SELENBP1, PCOLCE2, PTGS1, C5orf46, AR, SPOCK2, SH3GL2, MYH6, COL6A3, RASEF, LCK, ACRBP, MAT1A, CNIH2, ZNF354C, GBX2, SMCO3, UNC13D, ITGBL1, INPP5D, ATP8B4, PRSS35, RIPK3, YDJC, CNN1, SPATA31A1, ANKRD30A, SRGN, CAPN8, PPP1R14C, AMDHD1, LRP5, DAPP1, FGD5, GIMAP6, ISY1-RAB43, OASL, ATAD2, A2M, CCBE1, GFI1, KCNK5, CMKLR1, SOD3, ZP1, TAS1R1, P2RY8, NEO1, CT83, ADAMTS17, ISG15, LAMA5, NKAIN2, STAT4, THEMIS, HHIPL2, FASLG, DCN, SIX2, FNDC1, ME3, ESPN, TRAT1, GPR183, CYP1B1, PCK2, CRYZL2P-SEC16B, TENT5A, ITGA8, TRPC6, TMEM45A, SMOC2, PLAGL1, CLCA2, MX1, GPC3, BMP3, SGPP2, DMBT1, RHOH, KREMEN2, CFAP96, ITGAL, ARHGAP30, LRP2, MN1, ABI3BP, CEMIP, IRF8, ENTPD8, PCSK1, RSPO3, EFEMP1, DEF6, RGS5, HCLS1, ABCC2, SELENOM, ICAM5, DACT3, PIANP, CHST15, P4HA1, SORL1, EPAS1, STC1, FRRS1L, ZNF620, PTGFR, ARHGAP9, NRCAM, PRKCB, FERMT3, RSAD2, HNF1B, CCDC88C, CHI3L2, VIT, GADD45A, CCDC33, TGFBI, CLCNKB, PIEZO2, CXCL8, RELN, MEGF6, DLX4, ADAMTS4, VIPR1, JAKMIP1, GIMAP5, S1PR1, HOOK1, KCNG4, TMEM240, ACAN, EGR2, ZBED2, EGFL7, COXFA4L2, DOCK2, CD226, TNXB, VSTM4, DDIT4L, TNF, AIM2, CFB, CD6, RUNX3, CTLA4, NCOR2, CHI3L1, GAGE12G, GPR158, MUC3A, FUCA2, RIPK4, ARHGAP15, CCNB3, POU6F2, LOXL1, PPP1R26, VEGFC, KRT14, TXNIP, NKG7, CPA4, SLC14A1, FAM78A, ADAMTS7, EPHA5, P4HA2, PAPPA, SDC1, GALNTL6, INSIG1, BDKRB2, MAP4K1, CXCL16, CRTAM, RIMKLA, PTPRU, DAPK1, KRT86, CCDC80, SPRY3, HBB, PCDHGA6, PARP15, SLC7A3, ZIC4, IL2, NDUFC2-KCTD14, PDK1, SVEP1, CDH3, CD33, ALPK2, DMKN, ARHGAP4, OGN, ABCA12, NTRK2, GPR78, FGD3, SERTAD4, VGF, LTA, LCP2, GATA2, CXCL3, SASH3, APOL1, VLDLR, ADAMTSL1, MEST, OAS2, BCL11B, OOSP3, EVI2B, CCL22, DOK2, SLC1A3, RNASE1, AOX1, IKZF1, CD84, LAG3, KCNMB4, IGFBP4, CCR4, C14orf132, CELF2, SLC6A6, PITX1, PAK3, TSPYL5, HTRA3, DOCK8, SCARA3, FSTL5, IL21R, PRIMA1, ZAP70, ZNF676, SLFN12L, TRIM16, SCUBE3, NCKAP5, GRIA1, ARRDC4, ITM2A, ERG, CDKN2C, KLRK1, JAKMIP3, FMNL1, IL10RA, DENND2D, SOX9, PDE3B, APBB1IP, THNSL2, PLLP, CYTL1, GCSAML, SLAMF1, CADM2, LMTK3, PLCB2, PANX2, DIO2, CDH4, LCP1, PTHLH, ESM1, LOX, TBC1D3K, ZC3H12D, ITGA11, FXYD3, CXCR4, CYP4V2, LIMS3, SLC12A8, IL2RG, ABLIM2, NUP210, EPHB6, PRELP, ZNF578, PIK3R5, C3, IL6, KCNA3, ZNF177, CD53, FOXR2, NNMT, CDH10, EEF1A2, PODN, S100A3, COX6B2, CD48, PLBD1, SREBF1, FGF1, NEBL, VWA1, GXYLT2, CFH, KYNU, GGT5, CTAG2, ZNF626, HS6ST3, RASSF5, IL12RB2, SLC16A3, CHRD, FADS6, SLC8A1, KCNMB3, HIC1, GZMA, CSN2, IRGM, SYPL2, DRAXIN, PPP1R1B, IFNAR2-IL10RB, DCAF8L2, SPINT1, GZMB, PSD4, TBX3, AVIL, C7, RNLS, PSAT1, SCARF2, SKAP1, HUNK, COL9A1, MAMDC4, TDO2, PDE9A, GPC1, FAM180A, FSTL3, TNFSF8, DPYSL4, CD3D, MEDAG, SSX2B, IQSEC1, BDKRB1, DDX3Y, NDUFAB1, COL5A3, CCDC85B, GFRA2, CD3G, CSF2, TC2N, CP, C1QTNF9, HILPDA, SIGLEC15, CSMD2, CXCL12, GFPT2, GPR132, ASNS, TBXA2R, RAB11FIP1, SULT1B1, VAV1, DCST2, SULF1, PRKCQ, L3MBTL4, LMO1, PIK3AP1, CH25H, SERPING1, TMEM63C, TCIM, CD7, STC2, GRK3, SAMD15, NCKAP1L, FBLN1, IL17B, BEX2, RGS1, HLA-DQA1, IGFBP2, CA9, SPON2, EFS, SLA, SEPTIN1, CA12, KLKB1, ROS1, SLC44A3, GAGE12D, AEBP1, LXN, SLC40A1, HSH2D, FAT3, FAM43B, GZMM, GABARAPL1, ARHGAP25, PHGDH, CAPN3, LY6E, FMOD, PTX3, RGN, TRIM63, MRGPRF, NGF, KCNH8, CARMIL2, ZBTB46, SP140, SLC2A1, HPSE2, ATP8A1, CYP11A1, BCL2A1, ADAMTS5, NPDC1, SNX20, MYB, CMKLR2, KLHDC8A, IL32, NAP1L3, ELN, NDST3, P2RX7, PRR4, ARC, IGSF9, ABCD2, HK2, CD8A, ZBTB32, PKNOX2, C3AR1, RAB20, TRAF3IP3, TMEM200C, PENK, ST6GALNAC2, PRF1, SERPINB5, PIP5KL1, CPXM2, MGAT4A, GDF6, MACROD2, IL13RA2, TPD52L1, MYL9, OTOGL, BIN2, GPNMB, IRAG2, KRT7, RPS4Y1, IL17F, TGM2, TAMALIN, NDRG1, COL14A1, CD69, VCAM1, PCDH11X, MAP6, MYOCD, UXS1, KLRC4, CALHM5, ABCB5, CTNNA2, PLCH2, SPN, ATP8A2, CACNA1A, APOE, TRDN, P2RY10, SLAMF9, UPK3BL2, GABRB2, CARD11, AKNA, SV2B, ZNHIT2, ABCA8, CLIC3, HOXA7, TENM2, ANO3, COL3A1, CREB3L1, CERS1, TCN1, EHF, FAM20A, POTEI, MEGF11, C9orf152, DTHD1, REG4, GTF2A1L, SLC4A4, PPP4R3C, DBI, MAGEC2, RASGRF1, PRG4, SGCD, BEND5, PNPLA3, ACTA1, KCTD16, COL1A2, GAGE12E, NLGN4X, PEAR1, CD3E, RNASET2, RASAL3, DENND1C, SULF2, TINAGL1, RENBP, ABCA9, ANKRD1, EMX2, TAFA5, SSX2, C1S, APLP1, FCGR3A, ZMYND10, SLC29A4, AK4, CD52, PRR5, ARHGDIB, NME3, ANOS1, NRN1, FGFR1, SERPINB9, DTX1, EGLN3, PCDHGA3, KCNA2, IGFBP6, HSPB7, ADCY4, CDC42EP5, RASAL1, SYTL3, IFNG, CORO1A, GNLY, HGF, ARHGEF4, ADAMTS2, RGS8, MS4A1, GALM, TIGIT, CD247, GPR171, KLHL6, KIR3DL2, OSGIN1, CD4, TAGLN, SLAMF7, UBASH3A, FGFR2, GIMAP7, PPFIA4, MGP, THY1, KITLG, ADORA2A, NGFR, SSX5, CD248, RNF175, MYO18B, FLNC, IL7R, IL2RB, MYO1G, AFP, NOTCH3, HSPB6, CACNA2D3, ICOS, ABI3, PPAN-P2RY11, TCEA3, PABPC4L, GPI, LRP1B, AJM1, COL5A2, CCDC69, ADCY2, CPVL, SCD, ALDOC, TNNC1, SIM2, MNMIP1, MLLT11, PTPN7, GMFG, ADH1B, HAVCR2, CHAC1, PTPN6, GREB1, GADD45G, COL1A1, PPP1R16B, GNA15, TSPAN11, LDLR, RIMKLB, BEND7, GIMAP4, UNC5B, EREG, BGN, VAT1L, UNKL, ITK, RASGRP2, TESC, PTGES3L-AARSD1, THBS1, CD8B, SSUH2, CD28, CFAP45, BCL3, NUPR1, ILDR2, DEFB124, CMTM5, ACP3, SCG2, MAFB, SH2D2A, SHISAL1, MMP3, MYO1F, SEMA4D, PTPRC, CALR3, IGFBP3, SLC35E4, NBL1, CYTIP, CCND2, ENPP2, ANGPTL4, BNIP3, CELSR1, CEBPD, NPY1R, PRPS1L1, GDPGP1, FBLN2, MALL, IRF4, FADS2, RAB3IL1, USP2, HHIPL1, TBC1D3G, SLC22A17, PTGIS, WAS, NRROS, HS3ST3A1, RCN3, GBP5, CRABP2, PITPNM3

Column: mmc2.xlsx-Table_S4-Unnamed_1
Genes (933): KIF4A, MAP3K11, ATP1A1, SH3BGRL, NOLC1, PARS2, DROSHA, BUB1B, UBA7, UBTD2, RHPN2, MARCKS, PSMG4, HMGXB4, FCRLA, PRIM2, SOX6, TACC3, NCOA2, ASMTL, DDX51, TRIM47, FARP2, TBC1D9B, APTX, GALT, DENND10, USP11, VPS52, OBSL1, COMMD1, ENOSF1, FLRT3, GAB2, BCAT1, TM9SF2, HSPA12A, SDF4, GLI3, RAD50, PTK7, RPL7A, FBXO21, TRIM21, TGFB1I1, BLVRA, NOVA2, SNX9, TLE4, ANTXR2, ASL, RNGTT, ACOT2, ACADS, VMP1, LCP1, HERC5, PPP6R2, KYNU, CDC20, ZNF629, ALG6, SCRN2, GPR155, NEXN, SNX21, PPP1R13L, MLF2, LOXL2, LNPEP, OSBPL5, NDUFAF6, PNPLA8, CCDC137, YES1, POLA2, PNPLA2, DLGAP5, HDDC2, ATAD3B, DESI1, TEAD1, TTC4, DERPC, DPH2, MAP1LC3B2, ACSF3, ESF1, PCDH1, SLC2A1, TIMM17A, CCNB1, SKA1, DECR2, HS1BP3, HEXA, SMYD3, VAC14, SORBS1, CTSA, PRKD1, ABHD11, MCAM, BRAT1, CRIP2, HACL1, GPD1L, SUN1, PPP3CB, ECM1, TNIP1, USP36, CD109, PPA2, MAN2C1, UBXN6, DDR2, PGPEP1, ITCH, RABGAP1L, SLC33A1, ARSA, DCBLD2, RRAGA, ARHGAP31, PDK1, SMAD3, ATP2B4, GTPBP1, CRYAB, HPS3, KANK1, ATAD2, RAD54B, CDCA5, SRPK1, KDM2A, PGRMC2, EPDR1, GGA2, CYP4V2, C1GALT1C1, EPHA2, JADE2, C11orf68, PAIP2, INPP4B, DBT, LRRC1, SLC12A9, LOXL3, THTPA, PHC2, KPNA2, ANKRD17, MKI67, AAMP, SUMF2, NIPSNAP2, TMEM106B, RAPH1, PPAT, TOP2A, TCEAL3, GPNMB, UNK, PARL, CD9, TMEM126A, SLX9, AMDHD2, SORBS2, CRK, TMLHE, MELTF, ZNF346, AMACR, METTL15, MORC3, ALAD, PARN, UNC93B1, IDH1, ITGB3, SYAP1, ISCU, CCNA2, CTDP1, ECI2, GPT2, GNL2, DOHH, MPC1, PRC1, MYH10, ANXA6, OGFOD1, SLC67A1, DNASE2, TATDN1, LAMB2, VPS35L, BAZ1A, B3GLCT, CCDC97, ANKRD44, THEM4, UTP15, TAOK3, PPP1R14C, UXS1, PDCL3, P4HA1, HIBCH, ASAH1, KIF11, SLC12A2, ATP1B3, TIMM8A, SORT1, HIP1, OPLAH, ETFDH, WDR70, RIPK2, EMILIN1, PRCP, SERPINE2, SAR1A, S100A1, GOLM2, MED12, KIDINS220, ZDHHC4, JPT1, SLC27A1, DNAJB12, UCK2, FLNB, SLC39A7, PRXL2A, PHLDB1, GNG7, NPEPL1, ZNF362, NFATC2, CAPN7, INCENP, PFDN6, PNKP, LSAMP, GPRC5A, TAB2, ZNF579, CDC42EP3, POLE, UTP20, LRBA, ELP5, XTBD1, CLCN7, TSC22D4, CENPC, SPRY4, LGALSL, FABP7, AMN1, PSAT1, PIP4K2A, UBL5, TSLIG3C, ECE1, CFDP1, ARRB2, SLC25A35, PLCG1, ALG1, ERMP1, ITGB5, PLK1, SOX10, TIMP2, IFIT1, TXLNA, LDLRAP1, ABHD14B, TOMM34, GSR, ZPR1, KIF20A, ZNF827, MMAA, PARD3, SMG5, CSPG4, NOB1, BAZ2A, PXMP2, CRELD2, HLTF, MRPS18C, FPGT, PCTP, CTPS2, PIGG, MTR, SLC7A5, MCM8, TMOD1, ZEB2, TLE5, KEAP1, TSKU, DTX3L, HSPB8, VPS50, CLPP, EIF4G1, NDUFB4, GK3, ARL6, MCM3AP, SHTN1, XIAP, SLC3A2, DDX47, PLOD2, COL11A1, CASP6, DHX38, DHFR, SH3GLB2, SUOX, DDX18, FHL1, DTNB, AARSD1, TRIM9, LGALS8, RPTOR, ELMO1, PRKACB, DOCK1, GLRX, MYO1D, UBTF, CYP2J2, CKS2, WDR43, QPCTL, CHAF1B, COA7, CDC123, BCAS3, KLHDC4, BCAR3, RASA3, ZNF598, IVNS1ABP, ASPM, POLR1G, KIRREL1, NCAPD3, MTMR9, NCAM1, TOPBP1, MRPL28, SLC16A3, PGM2L1, ITGAV, FANCD2, UGT8, ASB9, EML3, MIMS2, CPM, ALDH6A1, DHX30, PABPC4, HSPH1, SLC38A10, ABCF2, PFKFB4, DGUOK, EIF1, TINAGL1, PITHD1, CEP41, PHAF1, TGFBRAP1, LANCL1, ESS2, CAMK1, BAG4, CRAT, ZMYND11, ZNF148, AIF1L, FAHD2A, TTC28, FUCA1, DNAH8, RDH10, HSF1, CDH13, RBPMS, CENPF, QDPR, SLC1A4, TFDP1, RUNX1, TRIM2, SP100, RRM2, H6PD, ZBTB38, ELF2, PDLIM3, ATG2B, RENBP, GTSE1, RNF213, CD55, SEC24A, GAP43, XPO6, GLUL, BDH2, TESK2, CKB, WDHD1, ENG, TONSL, QSOX2, TRIM22, NUMB, BRD4, TRIM56, ALDH1A3, MARCHF5, RBFOX2, TMEM222, EPHA3, GOLGA1, PHLDA1, KIF15, LIG1, PRIM1, GNAO1, CIP2A, STRA6, TTC17, DHODH, NOL10, WBP11, ITGA6, NDRG2, PODXL2, ZMYM3, ARAP1, LONRF2, NIP7, ZNF638, PDCD4, SHOC2, PHF23, HYCC1, CPD, WDR91, GBP2, LIMA1, FRMD4A, NEK9, MAPK12, SRGAP2, PIR, AFF4, HSPA4L, RAI1, ST3GAL4, NEU1, CROT, GDAP1, DAG1, PHGDH, UHRF1, MELK, PGK1, TEX264, MRPS30, DNAJC1, C8orf82, SH3BP5L, CNOT7, UAP1L1, NIFK, CDC45, UAP1, BLOC1S6, ZZEF1, PEDS1, TYMS, SQSTM1, MEIS2, SIPA1L2, MRFAP1, ATR, PHF14, SIAE, GPATCH4, NUCB2, LZTFL1, FECH, CD99, MRPL15, DNAJC7, TJP2, SEPTIN8, ALDOA, IKBIP, EP400, CA13, TBC1D1, ACSF2, CPPED1, MAP2, RAC3, MRPS10, NCAPG2, TSPAN4, VAT1, SGSH, DNMT3A, NGFR, KNSTRN, DPP7, PAM, STX16, SLC25A51, ZNF800, ANO6, AIDA, TMEM106C, STON1, AKAP13, VPS41, CDCA8, FKBP11, PDCD6IP, GCAT, ISYNA1, RALGAPB, P2RX7, PDPR, TIMP3, KNTC1, DNMT1, ZNHIT6, SPRYD4, TMEM179B, MALSU1, KIF13A, GTF2H2C_2, HTRA2, NSMCE4A, CREBBP, CDK1, SNTB1, MAIP1, KIF2C, UBAP1, NSUN4, RPL35A, RAD18, RFXAP, GNB1L, HSDL1, PXK, NCOA7, YBX3, HK2, PAK1, LAMTOR3, IMPDH1, CEMIP2, TGM2, BZW1, STMN1, ALG12, PBX1, SWAP70, WAC, PLBD2, COX5B, PCM1, OTUD7B, GPX1, SPATS2L, P4HA2, LPCAT3, SPIN1, VPS18, NIPSNAP1, SUPT6H, BRD3, ADARB1, TTC39C, NDUFAF7, ARHGEF12, VPS26A, PMM2, UBLCP1, SIRT2, PKD2, PBRM1, CYFIP2, DBI, CHSY1, PALS2, APOBEC3G, SCLY, TRMT112, CTBS, UBE2S, DSTYK, COL6A1, KIAA2013, UBE2T, ADI1, STK10, ACADM, PTPRZ1, MAGEA6, PDZD8, DHCR24, ERO1B, GLA, ADISSP, MACROD1, CLEC16A, HIBADH, ANKRD13A, PRRC2A, ZKSCAN1, HECTD4, SYF2, SNX18, RAB43, LRSAM1, CEP131, KIF22, XRCC4, KMT2D, AGAP1, GUSB, SRBD1, KCNAB2, ARHGEF2, HDAC6, PCK2, MGST1, ATG5, DSG2, GXYLT1, RC3H1, FLOT2, ATP6V1G1, ITGA1, ECD, SMARCAD1, CPEB4, SHCBP1, RACGAP1, CDS2, MICU1, PLEKHF1, GSDME, POLA1, SEPTIN5, TFRC, MGLL, NUFIP2, CARS1, LGMN, MCU, ANLN, FYN, TFB2M, RICTOR, SLC26A2, DNAJA2, PSMB6, ACSS2, RAB9A, AURKB, SPC24, SPR, CHD2, AARS1, AFDN, GSTT1, LUC7L, BSG, ITFG1, HDAC4, REPIN1, SATB1, ZFYVE16, PEX1, MMUT, AVL9, TAGLN, WEE1, ABCB10, R3HDM1, MED23, TGFB1, DAAM2, CSNK1G2, TMED8, BORCS6, TXNDC15, DNAJC2, CNPY4, CDK2, ASF1B, IFRD2, ACSS3, MMP16, CLUH, OPTN, SEPTIN6, LRP1, RPL26, TMEM120A, OSGEPL1, MGST3, TMPPE, ACY1, TTK, DDAH2, PDK3, POLD2, UNC119B, TBXAS1, APBA1, LYAR, FARS2, MIA2, FEM1B, ANKRD13D, HELZ, GCC1, GAK, MAP4K2, PSPH, IPO7, FDFT1, ANKS1A, GPR107, REM1, NFKB2, QSER1, KCNN4, MPZ, BCKDHB, NTPCR, ANXA4, KIFC1, CTDSPL2, HSPBP1, EXT2, RIF1, UBE2C, MECR, TUBA4A, TF, CYTH3, TCAF2, COX6B1, SEMA3B, NOP2, MOCS3, GPX7, ZC3H15, CIT, LARP4, ABCB8, RPS6KA5, GGT7, CHST3, YRDC, CTSF, HINT2, GSTM2, TAF5, TRIM4, TNS3, CHST14, MAN2A1, DNAJA1, MIPEP, RDH13, BID, GPAA1, SERPINB5, SPTLC2, PTPMT1, BLOC1S5, KCNMA1, ERAP2, TMF1, TRIT1, TPP1, ACADSB, KYAT3, MBLAC2, FNDC3A, UTP25, COL8A1, FAM162A, TUT1, NFIX, DDX49, SZT2, TMOD2, CAPRIN1, HDHD3, MAGEA1, OXR1, MAOA, SUCLA2, PRMT3, PRKCD, PPP6C, DOCK10, A2M, ANKH, TMEM263, DDX52, MSRB2, DHX32, TXNDC9, STAT5B, TIMELESS, BLOC1S3, NQO2, TYMP, AHNAK2, SACM1L, DLGAP4, WDR6, GPI, PTRH1, GAA, AP5S1, HMGCS1, SEC14L2, LGALS3BP, MRC2, CKAP2L, SNF8, GRK5, ZNF22, SMN2, TXNRD1, MTHFD1L, ABHD17B, ATP9A, CLPTM1, CDK4, URGCP, GPC1, PPP1R2, FOXRED2, PRKAB2, PRKAR1B, MCCC1, CRYL1, TCAF1, ACAP2, TPX2, LTBP3, PDZRN3, TARS3, TTF2, LPXN, ALDH1L2, IFIT5, SPAG5, USP5, SYNE3, NRBP2, KDM6A, NSA2, NIPSNAP3A, DRG1, EHHADH, KIAA0513, NT5C3A, SRC, SLC4A7, PBK, VPS11, RRM1, NRP2, MAU2, RANGRF, GPX4, ZDHHC13, DDX21, PAFAH1B3, CHCHD4, POMP, PLA2G4A, RASA1, WARS2, NDC80, SLC5A3, SLC1A5, SLC30A1, PEX11B, BACH1, NRP1, PCCA, UTP11, RAPGEF6, GAS7, RNASEH2B, KLC4, ASB6, KIF23, NNT

Column: mmc2.xlsx-Table_S5-Supplementary_Table_S5_Fold_changes_of_the_20_proteins_co-downregulated_in_both_RNA-Seq_and_proteomics_analyses
Genes (20): TINAGL1, PGK1, TGM2, GPC1, HK2, SLC16A3, P4HA2, CKB, NGFR, PDK1, PPP1R14C, SERPINB5, UXS1, ATAD2, P4HA1, GPI, KYNU, FAM162A, SLC2A1, TAGLN
